Paper: PMC9336024
Gene lists read by software from the paper's tables and supplementary files (Rummagene). Names were converted to human gene symbols, whatever the organism studied; row order is not kept.

Column: 12864_2022_8748_MOESM4_ESM.docx-0-DEGs
Caption: with Bestar SYBR Green RT-PCR Master Mix (DBI Bioscience, Shanghai, China). Supplementary Material Table **4**  Additional file 4: Table 4. Primer sequences used in qRT-PCR experiments for DEG validation
Genes (7): CCL5, IFI44, IFI6, IFITM1, IRF7, ISG15, LTB

Column: 12864_2022_8748_MOESM5_ESM.docx-0-RASE
Caption: China. Supplementary Material Table 4 presented the primers for DEGs and Supplementary Material Table **5**  Additional file 5: Table 5. Primer sequences used in qRT-PCR experiments for RASE validation
Genes (5): LITAF, MAP3K3, NOD1, RBCK1, UBA52
